Gene lists read by software from the paper's tables and supplementary files (Rummagene). Names were converted to human gene symbols, whatever the organism studied; row order is not kept.

Genes (125): ABCE1, AHNAK, ANG, ANLN, ANTXR1, ANXA2, ATF2, ATP6V1E1, BAD, BAP1, BMI1, CCDC171, CCNF, CCR10, CD55, CD81, CDC25C, CDK16, CDK9, CEP192, CFTR, CHMP4B, CHMP4C, CIT, COPS6, DLC1, DNAAF10, DUSP19, DYNLT1, DYRK1A, ECT2, EFTUD2, EGFR, ELAVL1, ELMOD1, ERBB3, ERBB4, ESR1, FAF2, FBL, FLNA, FLOT1, FSHR, GBP3, GDNF, GOLGA4, HDAC4, HDAC6, HDLBP, HLTF, HMGN3, HSPA8, KCNK3, KIF14, KIF20A, LIMA1, LMX1B, LUC7L3, MAEA, MAPT, MLKL, MMGT1, MYC, MYH9, NANOS2, NARS1, NBR1, NEB, NPM1, NUDCD1, OR14I1, OR4N2, PDYN, PHF5A, PIK3R6, PLA2G4A, PLA2G4C, PLA2R1, PLD1, PPFIA3, PPIF, PRC1, RAF1, RPL10A, RPL10L, RPL12, RYBP, S100A10, S100A3, S100A7, S100A8, S100Z, SETDB1, SIN3A, SLC25A46, SLC8A1, SLFN14, SRGAP3, SRP9, SRPRB, SUMO2, SUPT6H, SWI5, TAB1, TCEAL5, TNF, TNFRSF10A, TP53, TRIM37, TRIM67, TRPM4, TRPV5, TRPV6, TTLL13, UBAP2, ULK1, UQCRB, USP2, VIRMA, ZCCHC9, ZFR, ZGPAT, ZMPSTE24, ZNF428, ZRANB1
Column: biomolecules-13-01450.nxml--Interactor
Caption: presented in Table 2. A full list of reported interacting proteins is summarized in **Table 3**  Suggested interactors of p115-HTR1B5-HTR1D5-HTR4ABCE1AHNAKANGANLNANTXR1ANXA2ASIC-1 channelsATF2ATP6V1E1BADBAP1BMI1Cathepsin BCCDC171CCNFCCR10CD55CD81CDC25CCDK16CDK9CEP192CFTRCHMP4BCHMP4CCITCOPS6Cytosolic Phospholipase A2DLC1DNAAF10DUSP19DYNLT1DYRK1AECT2EFTUD2EGFRELAVL1ELMOD1ERBB3ERBB4ESR1FAF2FBLFLNAFLOT1FSHRGBP3GDNFGOLGA4HDAC4HDAC6HDLBPHeparinHLTFHMGN3HSPA8KCNK3KIAA1429KIF14KIF20ALIMA1LMX1BLUC7L3MAEAMAPTmGluR5MLKLMMGT1MYCMYH9Myo1cNANOS2NARS1NaV1.8NBR1NEBNPM1NUDCD1OR14I1OR4N2PCTAIRE-1PDYNPHF5APIK3R6PLA2G4APLA2G4CPLA2RPLD1PlgPPFIA3PPIFPRC1RAF1RPL10ARPL10LRPL12RYBPS100A10S100A3S100A7S100A8S100ZSETDB1SIN3ASLC25A46SLC8A1SLFN14Smarca3SRGAP3SRP9SRPRBSUMO2SUPT6HSWI5TAB1TASK-1TCEAL5TME65TNFTNFRSF10ATP53TransglutaminaseTRIM37TRIM67TRPM4TRPV5TRPV6TTLL13UBAP2ULK1UQCRBUSP2VIRMAWDR92ZCCHC9ZFRZGPATZMPSTE24ZNF428ZRANB1

Paper: PMC10604489
